Paper: PMC8616106
Gene lists read by software from the paper's tables and supplementary files (Rummagene). Names were converted to human gene symbols, whatever the organism studied; row order is not kept.

Column: cells-10-02870.nxml--Main_Pathway
Caption: ER tubules shape or positioning (e.g., cytoskeleton maintenance, ER-phagy, ER stress) (Figure 1 and **Table 1**)  HSP genes with established (or proposed) role in the maintenance of ER shape/function (MT, microtubule; P, pure; C, complex)SPG3ARTN2REEP1ZFYVE27ARL6IP1RAB3GAP2REEP2SPG4SPG10KIF1ATECPR2TFGKIF1CPGAP1SPG18SLC33A1ERLIN1
Genes (12): ARL6IP1 ERLIN1 KIF1A KIF1C PGAP1 RAB3GAP2 REEP1 REEP2 RTN2 SLC33A1 TFG ZFYVE27

Column: cells-10-02870.nxml--SPG
Genes (17): ARL6IP1 ATL1 ERLIN1 ERLIN2 KIF1A KIF1C KIF5A PGAP1 RAB3GAP2 REEP1 REEP2 RTN2 SLC33A1 SPAST TECPR2 TFG ZFYVE27
